Paper: PMC3681925
Gene lists read by software from the paper's tables and supplementary files (Rummagene). Names were converted to human gene symbols, whatever the organism studied; row order is not kept.

Column: pone.0066023.s002.docx-0-Unnamed_0; pone.0066023.pdf-0-Gene
Caption: in all the genes, with intra-group variation ranged between less than 0.001 and 3.141 (**Table S1**)  Intra-group gene expression variation for each individual gene in each different reproductive stage for each tissue, calculated by NormFinder . (DOCX)  Click here for additional data file
Genes (10): RPL32 ACTB HMBS B2M SDHA RACK1 TBP YWHAZ HPRT1 UBC

Column: pone.0066023.s003.docx-0-Unnamed_0
Caption: coefficient (r) between expression values of the ten reference gene in ovary was high (**Table S2**)  Pearson correlation coefficient (rI) between expression values of the ten reference gene in each tissue. (DOCX)  Click here for additional data file
Genes (9): UBC HPRT1 TBP YWHAZ RPL32 RACK1 B2M SDHA HMBS
